Gene lists read by software from the paper's tables and supplementary files (Rummagene). Names were converted to human gene symbols, whatever the organism studied; row order is not kept.

Genes (6): CFH CFHR1 CFHR2 CFHR3 CFHR4 CFHR5
Column: v1.xml-Table_1-Protein_name

Paper: PMC5534329
